Paper: PMC8283811 (part 1 of 4)
Source: Rummagene, which extracts columns of genes from supplementary tables. Genes are given as human symbols even where the study used another organism, and not in the table's order.

Column: Table_2.xlsx-RI_MATS_JC-GeneID
Caption: Click here for additional data file
Genes (2014): AAAS AACS AAMP AASS ABCA2 ABCB6 ABCB8 ABCC10 ABCC3 ABCC5 ABCD4 ABCF3 ABHD11 ABHD14A-ACY1 ABHD14B ABHD16A ABHD17A ABL2 ABTB1 ACAA1 ACAD11 ACAD8 ACAD9 ACADVL ACBD4 ACCS ACD ACP2 ACTB ACTG1 ACTMAP ACTR10 ACTR1B ACTR3 ACY1 ADA ADAM32 ADAMTS10 ADARB1 ADCK5 ADCY6 ADD1 ADGRB2 ADGRE5 ADHFE1 ADM AFTPH AGER AHCY AKAP1 AKAP8L AKNA AKR1B1 AKT1 AKT2 ALAD ALDH16A1 ALDH3A1 ALDH3A2 ALDH3B1 ALKBH6 ALPK1 ALS2CL AMD1 AMDHD2 AMT ANAPC4 ANAPC5 ANK3 ANKHD1-EIF4EBP3 ANKRD11 ANKRD13B ANKRD13D ANKRD28 ANKRD36 ANKRD36B ANKRD52 ANKRD54 ANKS3 ANKZF1 ANO7 ANXA4 ANXA5 ANXA6 AP1G1 AP1G2 AP3D1 AP5Z1 APBA3 APBB1 APBB3 APEH APEX1 APOL3 AQR ARAP1 ARAP3 ARF1 ARF5 ARFRP1 ARHGAP21 ARHGAP23 ARHGAP26 ARHGAP27 ARHGAP32 ARHGAP4 ARHGAP45 ARHGAP9 ARHGDIA ARHGEF1 ARHGEF40 ARID5A ARL16 ARL6IP4 ARL8A ARMC10 ARPC3 ARRDC1 ARRDC2 ASAH1 ASCC2 ASGR1 ASIC3 ASL ASPSCR1 ASTE1 ASXL1 ATAD3B ATAT1 ATG13 ATG16L1 ATG16L2 ATG4B ATG4D ATG9A ATP11A ATP13A1 ATP13A2 ATP5F1D ATP5MC1 ATP6AP2 ATP6V0B ATPAF2 ATRIP ATRX ATXN2L AUP1 B2M B4GALNT1 B4GALNT3 B4GALNT4 B4GALT3 B9D1 BAP1 BAX BAZ2A BBS1 BBS2 BCAM BCKDHA BCKDK BCL2L11 BCL3 BCLAF1 BCO2 BCS1L BDH2 BECN1 BHLHE40 BID BIRC2 BIRC5 BLTP2 BLVRB BMAL1 BMI1 BPHL BRAF BRAT1 BRD2 BRD9 BRF1 BRMS1 BRPF1 BSDC1 BTBD19 BTBD3 BTF3 BTN3A1 BTN3A2 BTN3A3 BTNL9 BUD23 C14orf93 C1D C1QTNF12 C1orf159 C1orf174 C1orf35 C21orf58 C2CD2L C6orf136 C8orf58 C9orf72 CACNB3 CAD CALCOCO1 CALM3 CAMKK1 CANT1 CAPG CAPN1 CAPN10 CAPN2 CAPRIN2 CARD19 CARD8 CARM1 CARS1 CARS2 CASC3 CASKIN2 CASP1 CASP2 CASP4 CATSPER2 CBS CC2D1B CCDC125 CCDC14 CCDC150 CCDC157 CCDC159 CCDC180 CCDC24 CCDC28B CCDC57 CCDC78 CCDC82 CCDC88A CCDC90B CCDC9B CCHCR1 CCNB2 CCNDBP1 CCNK CCNL2 CCS CCT8 CD151 CD274 CD276 CD46 CD55 CD82 CD9 CDC23 CDC37 CDC40 CDC42SE1 CDC45 CDCA2 CDCA3 CDCA5 CDCA7 CDIPT CDK10 CDK11A CDK16 CDK2 CDK20 CDK4 CDK5RAP3 CELSR2 CELSR3 CENATAC CENPT CENPV CENPX CEP131 CEP164 CEP170 CEP192 CEP95 CERS2 CERS4 CERT1 CETN2 CFAP119 CFAP20 CFAP298 CFAP410 CHCHD5 CHCHD7 CHD2 CHD4 CHD6 CHD8 CHID1 CHKB CHMP2A CHRNB1 CHTF18 CHTOP CIAO1 CIAO3 CIRBP CIZ1 CLCN2 CLCN3 CLCN7 CLEC16A CLK1 CLK3 CLK4 CLMN CLN3 CLPP CLPTM1L CLTCL1 CLU CLUH CNBP CNOT3 CNPPD1 CNST CNTROB COASY COCH COG2 COG4 COL7A1 COL9A2 COL9A3 COMMD3 COMMD4 COMMD7 COMTD1 COP1 COPG1 COPS3 COPS5 COPS6 COQ10A COQ6 COQ7 COQ8A COQ8B CORO1A CORO6 COX4I1 COX7C CPLANE1 CPNE1 CPNE3 CPSF1 CPSF7 CPT1B CPT1C CRACR2B CRBN CREB3 CREB3L4 CREBZF CRELD1 CRIP2 CSF1 CSF3 CSK CSNK1D CSNK1G2 CSNK2A1 CSRP1 CSTPP1 CTC1 CTDNEP1 CTNNB1 CTPS1 CTSA CTSF CTU2 CUEDC1 CUL9 CUTA CWC15 CWC25 CXCL3 CYB5A CYB5D1 CYB5R1 CYB5R5 CYBA CYP4V2 CYP51A1 CYTH2 DALRD3 DAP3 DAXX DBN1 DBNL DCAF11 DCAF13 DCAF15 DCTN1 DCTN2 DCUN1D4 DCXR DDB2 DDIT3 DDR1 DDX11 DDX17 DDX18 DDX23 DDX24 DDX27 DDX39A DDX39B DDX3X DDX41 DDX46 DDX47 DDX5 DDX51 DDX52 DDX55 DECR2 DEDD DEF8 DENND2B DENND4B DENND5A DENND6B DERL2 DERL3 DET1 DGAT1 DGCR2 DGCR8 DGKA DGKZ DHPS DHRS1 DHRS13 DHRS2 DHRS4L2 DHX37 DHX38 DHX57 DHX8 DHX9 DIABLO DKC1 DLG1 DMAC2 DMKN DMPK DMTN DNAJA3 DNAJB12 DNAJB2 DNAJC11 DNAJC2 DNAJC4 DNASE1 DNHD1 DNMT1 DOCK6 DOCK9 DPAGT1 DPF1 DPH1 DPH7 DPM2 DPP3 DPP7 DPP9 DPY19L3 DRAP1 DRC4 DRG2 DSN1 DUS1L DUS3L DUT DVL1 DVL2 DVL3 DXO DYNC1H1 DYNC1I2 DYNC1LI1 DYNLL1 DZIP3 E2F4 E4F1 ECH1 ECHDC2 ECI2 ECM1 ECSIT EDC4 EEF1A1 EEF1D EEF2KMT EEIG1 EFCAB7 EFEMP1 EFEMP2 EFNA1 EFTUD2 EGFL8 EGLN2 EHMT1 EHMT2 EIF1 EIF2A EIF2B4 EIF2B5 EIF3B EIF3C EIF3D EIF3G EIF3M EIF4A1 EIF4A2 EIF4G1 EIF4G2 EIF5 EIF5A EIF6 ELAC2 ELMO2 ELMOD3 ELOB ELOVL1 ELP5 EMD EME1 EME2 EMG1 EML2 EML3 EML6 ENDOV ENO2 ENOSF1 EOGT EPB41L2 EPN2 EPS8L2 EPSTI1 ERBB2 ERBB3 ERCC2 ERCC3 ESPL1 ESRP2 ESYT1 ETHE1 ETV4 EWSR1 EXOC3 EXOC7 EXOSC10 EXOSC2 EXOSC8 EXOSC9 EZH2 F12 FAAH FADS3 FAH FAHD2A FAHD2B FAM133B FAM219B FAM241B FAM3A FAM50A FANCI FANK1 FARSA FASTK FBF1 FBL FBRSL1 FBXL6 FBXO27 FBXO9 FBXW5 FBXW7 FCGRT FCHSD1 FCSK FDX2 FDXR FGFR1 FHIP2B FIBP FKBP2 FKRP FKTN FLAD1 FLII FLNA FLNB FLOT1 FMNL1 FN1 FRMD5 FSAF1 FTH1 FTSJ1 FTSJ3 FUS FXR1 FXYD5 FZD6 FZR1 G6PC3 GABARAPL1 GADD45B GAK GALE GALK1 GALT GAPDH GAS2L1 GATD1 GBA1 GBA2 GBGT1 GBP1 GCA GCDH GCH1 GDI1 GDI2 GDPD3 GET4 GFUS GGA2 GGA3 GGH GIGYF1 GIT1 GLG1 GLS2 GLYCTK GLYR1 GMFG GMIP GMPPA GMPPB GMPR2 GNAS GNB2 GNB3 GNL3 GNPTG GOLGA2 GOLGA8B GON4L GORASP1 GPAA1 GPAT4 GPATCH2L GPATCH4 GPC1 GPD2 GPS1 GPS2 GRHL1 GRINA GRK2 GRN GRSF1 GSAP GSDMD GSS GSTK1 GSTP1 GSTZ1 GTF2F1 GTF2H2 GTF2H2C GTF2H4 GTF3C1 GTF3C2 GTPBP2 GTPBP3 GTPBP4 GUK1 H2AZ1 H3-3B HACL2 HADH HADHA HAGHL HARS1 HARS2 HAUS5 HAUS7 HAX1 HCFC1R1 HDAC1 HDAC10 HDAC3 HDAC6 HDAC7 HDGF HDLBP HECTD3 HELLS HEMK1 HERC5 HERPUD1 HEXA HEXD HGS HID1 HIP1R HIRIP3 HK1 HLA-A HLA-C HLA-DOB HLA-F HMBS HMG20B HMGA1 HMGN1 HMGN2 HMGXB3 HNRNPA1 HNRNPC HNRNPH1 HNRNPH3 HNRNPLL HNRNPM HNRNPU HOOK2 HPS4 HRAS HSD11B1L HSD17B4 HSDL1 HSF1 HSF4 HSP90B1 HSPA9 HSPE1 HSPG2 HSPH1 HTRA2 HTT HYOU1 IBTK IDH3A IDH3B IDH3G IDI1 IFFO1 IFRD2 IFT122 IFT140 IFT172 IFT22 IFT27 IFT43 IFT80 IFT88 IKBKB IL11RA IL12A IL17RC IL1B IL32 ILF2 ILF3 ILK ILKAP IMP4 IMPDH2 ING4 INO80E INPP5J INPPL1 INTS11 INTS3 INTS6 INTS8 INVS IPO4 IQCK IQGAP3 IRAK1 IRF3 IRF5 IRF7 IRF9 ISCU ITFG2 ITGA10 ITGA3 ITGA5 ITGB1BP1 ITPRID2 ITSN1 ITSN2 IZUMO4 JAG1 JMJD7-PLA2G4B JMJD8 JTB KANK1 KANSL2 KATNB1 KAZN KCNAB3 KDM2B KDM3A KDM5C KIF22 KIZ KLC2 KLHDC2 KLHDC4 KLHL21 KLHL35 KMT2D KRI1 KRIT1 KRT15 KRT18 KRT8 KRT80 KRTCAP2 KTN1 L3MBTL2 LAMA1 LAMB2 LAMP1 LARP1B LARP4B LAT LDAF1 LDAH LDLRAP1 LEMD2 LEMD3 LFNG LGALS1 LIG3 LIMD2 LIME1 LIMS2 LIN37 LLGL1 LLGL2 LMF2 LMLN LMNA LOC102724159 LOC102724560 LOC102724594 LONP1 LPCAT3 LPCAT4 LRCH4 LRP1 LRRC41 LRRC57 LSS LTA4H LTBR LTK LUC7L LYPLA2 LZTR1 MACF1 MAD2L2 MAEA MAF1 MAGED1 MAGOHB MAMDC4 MAN2A2 MAN2B1 MAN2C1 MANSC1 MAP2K2 MAP2K7 MAP3K1 MAP3K12 MAP3K6 MAP3K7 MAP4K2 MAP7D1 MAPK12 MAPK8IP3 MAPKBP1 MARCHF6 MARF1 MARS1 MAT2A MAT2B MATR3 MAU2 MBD1 MBD6 MCAM MCM10 MCM3AP MCM7 MCM9 MCOLN1 MCRIP2 MCRS1 MDGA1 MDK MDP1 MECR MED12 MED13L MED15 MED17 MED23 MED25 MED8 MEGF6 MEN1 METTL17 METTL22 METTL23 METTL25B METTL2B METTL3 METTL4 MFF MFN1 MFSD2A MFSD8 MGAT4B MIB2 MICAL1 MICAL2 MICALL2 MICU2 MIF4GD MIIP MINK1 MITD1 MKNK2 MKRN1 MLF2 MLKL MLST8 MLX MLXIP MMAB MMS19 MMS22L MNMIP1 MOB2 MOCS2 MOGS MOK MORF4L1 MOSPD3 MOV10 MPDU1 MPDZ MPHOSPH8 MPP2 MPPE1 MPV17 MRNIP MROH1 MROH6 MRPL2 MRPL20 MRPL28 MRPL4 MRPL52 MRPL55 MRPS18A MRPS22 MRRF MSL1 MST1 MSTO1 MT1E MTA1 MTA2 MTCH1 MTF2 MTG1 MTMR11 MTX1 MUS81 MUTYH MVD MX1 MXD3 MYBBP1A MYD88 MYL6 MYL6B MYO18A MYO1F MYO9B MYRF NAA10 NAA25 NAA40 NABP2 NACA NADSYN1 NAGA NAGK NAGPA NAPA NAPEPLD NAPRT NARF NARS1 NAT9 NBEAL2 NBPF14 NBPF26 NBPF9 NCAPD2 NCAPG2 NCK1 NCKAP5L NCKIPSD NCLN NCOR2 NDEL1 NDUFA10 NDUFAF7 NDUFB10 NDUFS2 NDUFS3 NDUFS7 NDUFV1 NECAB3 NECAP1 NECAP2 NEDD1 NEIL1 NEK8 NEK9 NELFCD NELFE NEMF NEURL4 NF1 NF2 NFE2L1 NFKBIA NFKBID NGDN NGLY1 NICN1 NIP7 NISCH NIT1 NIT2 NKAPD1 NKIRAS2 NKTR NLK NLRC5 NME3 NME4 NMRAL1 NMRK1 NOC3L NOL11 NOL3 NOL8 NONO NOP16 NOP2 NOP53 NOP56 NOSIP NPAS2 NPC1 NPEPPS NPHP1 NPHP3 NPHP4 NPIPA1 NPR2 NPRL2 NR1H2 NR1H3 NR2C1 NR2C2 NR2C2AP NR3C1 NRBP2 NSD1 NSMAF NSMCE1 NSMF NSUN5 NT5C NT5C3B NT5DC2 NUBP2 NUCB1 NUCLEOLIN NUDT17 NUDT5 NUDT8 NUMA1 NUP160 NUP54 NUP62 NUP85 NUP88 NXF1 OAZ1 OCEL1 OCIAD2 OGFOD2 OGG1 OGT OPLAH ORC2 ORMDL1 OS9 OSBPL2 OSBPL7 OSGEPL1 OST4 OTUB1 OTUD5 OXA1L P2RX4 P3H1 P3H3 P4HA2 P4HTM PA2G4 PABIR3 PABPC1 PABPC4 PACS2 PAF1 PAN2 PARP1 PARP9 PAX6 PAXX PBXIP1 PCBP2 PCBP4 PCCB PCK2 PCNX2 PCSK7 PCYT1A PCYT2 PDCD2L PDCD6 PDE4DIP PDGFC PDHB PDLIM4 PDPR PDXDC1 PDZD11 PEAR1 PELP1 PER1 PEX1 PFAS PFDN5 PFKL PFKM PGAP1 PGAP2 PGAP3 PGGHG PHAF1 PHB2 PHC1 PHF1 PHF12 PHF19 PHF20L1 PHF7 PHGDH PHIP PHKG2 PHLDB1 PHPT1 PI4KA PIAS3 PICK1 PIDD1 PIEZO1 PIGA PIGH PIGO PIGQ PIGS PIGT PIGV PIH1D1 PIK3C2B PILRB PIN1 PINK1 PIP4P1 PIP5KL1 PISD PITPNM1 PITRM1 PKD1 PKD2 PKN1 PLA2G4B PLA2R1 PLCB2 PLCD1 PLD2 PLD3 PLEKHA1 PLEKHG3 PLEKHG5 PLEKHH2 PLEKHJ1 PLEKHM2 PLEKHN1 PLK2 PLK3 PLOD3 PLPBP PLPP5 PLSCR1 PLSCR3 PLXNB1 PLXNB2 PLXNB3 PMFBP1 PML PMM1 PMPCA PNISR PNKP PNP PNPLA2 PNPLA6 PNPLA7 PNPO PNPT1 PODXL POFUT2 POGZ POLD1 POLE3 POLG POLK POLL POLM POLR1C POLR2G POLR2I POLR3C POLR3GL POMGNT1 POMT1 POMT2 POMZP3 POP5 POR PORCN POT1 PPFIA3 PPIA PPIE PPIL2 PPM1F PPM1M PPME1 PPOX PPP1CA PPP1R12C PPP1R16A PPP1R35 PPP2CB PPP2R1B PPP2R3B PPP4C PPP5C PPT1 PQBP1 PREB PREX1 PRICKLE3 PRIM1 PRKAG1 PRKCSH PRMT2 PRMT5 PROSER3 PRP4K PRPF31 PRPF38B PRPF39 PRPF40B PRR11 PRR14 PRRC2A PSMA1 PSMA4 PSMB10 PSMB4 PSMB8 PSMB9 PSMC3IP PSMC4 PSMC5 PSMD11 PSMD12 PSMD13 PSMD2 PSMD4 PSMD8 PSME1 PSME2 PSRC1 PTBP1 PTCD3 PTCH1 PTGES2 PTGR2 PTK7 PTMA PTPN18 PTPN21 PTPRF PTPRM PTPRS PTTG1 PWWP3A PXDN PXN PYCR1 QARS1 QKI QRICH1 QTRT1 RAB11FIP1 RAB15 RAB24 RAB26 RAB34 RAB3IP RAB4B RABGGTA RABGGTB RABL6 RACK1 RAD17 RAD23A RAD51D RAD52 RAD54L2 RAD9A RALGAPA1 RALGDS RAN RANBP1 RANBP3 RANGRF RAPGEF3 RASGRP2 RASSF4 RASSF7 RAVER1 RBBP7 RBCK1 RBM25 RBM3 RBM33 RBM39 RBM41 RBM45 RBM5 RBM6 RBM8A RBMX RC3H2 RCCD1 RCHY1 REC8 RECQL RELA RELB RELL2 RELT REPS1 RETREG2 REV1 REX1BD REXO2 RFNG RGL2 RGL3 RGP1 RGS4 RHBDF1 RHBDF2 RHOC RHOT2 RHPN1 RIN1 RIOK1 RIOK3 RIPOR1 RLIG1 RMC1 RMND5B RMP64 RNASEH2A RNASEH2B RNASEH2C RNASEK RNF123 RNF126 RNF167 RNF181 RNF207 RNF213 RNF214 RNF215 RNF220 RNF40 RNF44 RNH1 RNPEPL1 ROBO3 RPAIN RPAP1 RPGR RPL10 RPL10A RPL11 RPL12 RPL13 RPL13A RPL14 RPL17 RPL18 RPL19 RPL23 RPL28 RPL3 RPL30 RPL31 RPL37A RPL38 RPL4 RPL6 RPL7A RPL8 RPL9 RPLP0 RPLP1 RPP21 RPP30 RPRD1A RPS10 RPS11 RPS15 RPS15A RPS16 RPS17 RPS18 RPS2 RPS20 RPS21 RPS26 RPS27 RPS27A RPS27L RPS28 RPS3 RPS4X RPS6KB1 RPS6KB2 RPS6KL1 RPS7 RPS9 RPSA RRAS RREB1 RRM2 RRP12 RRP8 RSKR RSRC2 RSRP1 RTF2 RTTN RUFY1 RUSC1 RUVBL2 RWDD2B S100A13 SAFB SAMD4A SAMD9L SAMHD1 SAP30BP SARM1 SART1 SASS6 SAT2 SBF1 SBNO2 SCAMP2 SCARB1 SCARB2 SCARF1 SCHIP1 SCLY SCNN1D SCRIB SCYL1 SDC3 SEC13 SEC14L1 SEC14L2 SEC24C SEC31B SELENOM SELENOS SEMA3B SEMA4B SEPTIN3 SEPTIN5 SEPTIN7 SERAC1 SETD4 SETD5 SETD6 SETMAR SF1 SF3A2 SF3B1 SFI1 SFT2D1 SGCE SGK1 SGSM2 SGSM3 SH3BP2 SH3TC2 SHFL SHISA5 SHKBP1 SHMT2 SIGMAR1 SIPA1 SIPA1L1 SIRT2 SIRT6 SIRT7 SKIC2 SKIC3 SLAIN2 SLC10A3 SLC12A4 SLC17A9 SLC20A1 SLC22A5 SLC25A1 SLC25A11 SLC25A3 SLC25A30 SLC25A37 SLC25A39 SLC26A6 SLC27A1 SLC29A1 SLC2A11 SLC2A4RG SLC2A6 SLC33A1 SLC33A2 SLC35A5 SLC35B1 SLC35H1 SLC38A7 SLC39A9 SLC3A2 SLC41A3 SLC44A2 SLC4A11 SLC52A2 SLC5A6 SLC6A9 SLC75A1 SLC9A5 SLU7 SMARCA1 SMARCB1 SMARCC2 SMARCD3 SMARCE1 SMC4 SMOX SMPD4 SMTN SMUG1 SMYD2 SNAP23 SNRNP25 SNRNP48 SNRPA1 SNRPE SNX16 SNX17 SNX21 SNX27 SORBS3 SPAG4 SPAG5 SPAG8 SPATA20 SPATA7 SPEF2 SPG7 SPHK1 SPIN3 SPINT2 SPOCD1 SPRYD3 SPSB3 SPTAN1 SRA1 SREBF1 SREK1 SRP14 SRRM1 SRRM2 SRSF1 SRSF4 SRSF5 SRSF7 SSB SSBP4 SSH3 SSR2 SSR4 SSRP1 SSX2IP ST3GAL1 ST7L STARD3 STARD3NL STARD9 STAT2 STAT5B STAT6 STIL STING1 STK11 STK40 STMN1 STOML2 STRADA STRN4 STUB1 STX10 STX16 STX18 STX4 STXBP2 SUGP2 SULF2 SULT1A3 SUN1 SUN2 SUOX SUPT7L SYMPK SYNE1 SYNE2 SYTL1 SYVN1 SZT2 TAB3 TACO1 TAF15 TAF1C TAF1D TAF6 TAF9B TAFAZZIN TANC1 TAP1 TAPBPL TARDBP TASOR2 TATDN1 TBC1D10A TBC1D20 TBC1D25 TBCA TBCE TBK1 TBL3 TCEA2 TCEAL4 TCF25 TCF3 TCF4 TCF7 TCIRG1 TCOF1 TDG TECR TEDC2 TEPSIN TFAP2A TFAP4 TFPI TGFB1I1 TGFBI THADA THAP7 THBS1 THOC1 THOC5 THOC6 TIAL1 TIE1 TIMCC TIMELESS TIMM17B TIMM21 TINAGL1 TINF2 TJAP1 TKFC TLCD3A TLE2 TLN2 TM4SF1 TM7SF2 TMC6 TMED9 TMEM106A TMEM107 TMEM116 TMEM120A TMEM138 TMEM141 TMEM147 TMEM150A TMEM161A TMEM168 TMEM175 TMEM191B TMEM191C TMEM208 TMEM218 TMEM222 TMEM234 TMEM25 TMEM259 TMEM33 TMEM52 TMEM59L TMEM79 TMEM80 TMEM94 TMEM98 TMTC4 TMUB2 TMX2 TNFAIP2 TNFRSF10B TNFRSF14 TNFRSF25 TNK1 TNRC6A TNS1 TNS2 TNS3 TONSL TOP3B TOPBP1 TOX4 TP53 TPCN1 TPM1 TPM2 TPM3 TPP1 TPR TPRN TRA2A TRABD TRAF4 TRAF5 TRAPPC2L TRAPPC4 TRAPPC6B TRIM16 TRIM22 TRIM27 TRIM28 TRIM33 TRIM41 TRIM66 TRIP10 TRIP6 TRMT1 TRMT112 TRMT13 TRMT2B TRMT6 TRMU TRNAU1AP TRPM4 TRPM7 TRPT1 TSC1 TSC2 TSEN2 TSEN34 TSEN54 TSLIG2 TSLIG3C TSPAN1 TSPAN17 TSPAN31 TSPAN4 TSPYL2 TSTD1 TTC12 TTC14 TTC19 TTC23 TTC3 TTC31 TTC5 TTC8 TTLL3 TUBA1A TUBB6 TUBGCP4 TUBGCP6 TXNRD2 TYMP U2AF1 U2AF1L4 UAP1L1 UBA5 UBA52 UBE2D3 UBE2Q1 UBE2T UBE2V1 UBE3A UBL5 UBQLN1 UBR1 UBXN1 UBXN11 UBXN4 UBXN6 UCK1 UCKL1 UFD1 UHMK1 ULK3 UNC119 UNC13D UNC45A UNC50 UQCRC1 UQCRQ URM1 UROD USE1 USF2 USP11 USP14 USP15 USP16 USP34 USP39 USP42 USP5 VAMP1 VARS1 VARS2 VCP VDAC2 VILL VIM VMA12 VPS13B VPS16 VPS26C VPS28 VPS33B VPS37A VPS51 VPS52 WAC WBP1 WDR11 WDR12 WDR19 WDR24 WDR45 WDR46 WDR55 WDR6 WDR70 WDR73 WDR74 WDR81 WDR83 WDR90 WDTC1 WHR1 WRAP53 WRAP73 WWP2 XAB2 XBP1 XPNPEP1 XPO1 XPOT XRCC1 YBX3 YDJC YIF1A YIF1B YIPF3 YJU2B YWHAB ZBED11 ZBTB17 ZBTB21 ZC3H11A ZC3H14 ZC3H18 ZCCHC8 ZDHHC13 ZDHHC4 ZDHHC5 ZFAND1 ZFAND2B ZFC3H1 ZFP69B ZFPL1 ZFYVE19 ZFYVE26 ZGPAT ZMIZ2 ZMYM2 ZMYM3 ZMYM5 ZNF12 ZNF160 ZNF181 ZNF226 ZNF232 ZNF248 ZNF264 ZNF266 ZNF276 ZNF3 ZNF311 ZNF317 ZNF333 ZNF34 ZNF383 ZNF419 ZNF438 ZNF446 ZNF593 ZNF598 ZNF649 ZNF653 ZNF655 ZNF692 ZNF7 ZNF76 ZNF789 ZNG1A ZNG1F ZSCAN2 ZSCAN31 ZSWIM7 ZSWIM8 ZWINT ZYX ZZZ3

Column: Table_2.xlsx-RI_MATS_JC-geneSymbol
Caption: Click here for additional data file
Genes (2009): AAAS AACS AAMP AASS ABCA2 ABCB6 ABCB8 ABCC10 ABCC3 ABCC5 ABCD4 ABCF3 ABHD11 ABHD14A-ACY1 ABHD14B ABHD16A ABHD17A ABL2 ABTB1 ACAA1 ACAD11 ACAD8 ACAD9 ACADVL ACBD4 ACCS ACD ACP2 ACTB ACTG1 ACTMAP ACTR10 ACTR1B ACTR3 ACY1 ADA ADAM32 ADAMTS10 ADARB1 ADCK5 ADCY6 ADD1 ADGRB2 ADGRE5 ADHFE1 ADM AFTPH AGER AHCY AKAP1 AKAP8L AKNA AKR1B1 AKT1 AKT2 ALAD ALDH16A1 ALDH3A1 ALDH3A2 ALDH3B1 ALKBH6 ALPK1 ALS2CL AMD1 AMDHD2 AMT ANAPC4 ANAPC5 ANK3 ANKHD1-EIF4EBP3 ANKRD11 ANKRD13B ANKRD13D ANKRD28 ANKRD36 ANKRD36B ANKRD52 ANKRD54 ANKS3 ANKZF1 ANO7 ANXA4 ANXA5 ANXA6 AP1G1 AP1G2 AP3D1 AP5Z1 APBA3 APBB1 APBB3 APEH APEX1 APOL3 AQR ARAP1 ARAP3 ARF1 ARF5 ARFRP1 ARHGAP21 ARHGAP23 ARHGAP26 ARHGAP27 ARHGAP32 ARHGAP4 ARHGAP45 ARHGAP9 ARHGDIA ARHGEF1 ARHGEF40 ARID5A ARL16 ARL6IP4 ARL8A ARMC10 ARPC3 ARRDC1 ARRDC2 ASAH1 ASCC2 ASGR1 ASIC3 ASL ASPSCR1 ASTE1 ASXL1 ATAD3B ATAT1 ATG13 ATG16L1 ATG16L2 ATG4B ATG4D ATG9A ATP11A ATP13A1 ATP13A2 ATP5F1D ATP5MC1 ATP6AP2 ATP6V0B ATPAF2 ATRIP ATRX ATXN2L AUP1 B2M B4GALNT1 B4GALNT3 B4GALNT4 B4GALT3 B9D1 BAP1 BAX BAZ2A BBS1 BBS2 BCAM BCKDHA BCKDK BCL2L11 BCL3 BCLAF1 BCO2 BCS1L BDH2 BECN1 BHLHE40 BID BIRC2 BIRC5 BLTP2 BLVRB BMAL1 BMI1 BPHL BRAF BRAT1 BRD2 BRD9 BRF1 BRMS1 BRPF1 BSDC1 BTBD19 BTBD3 BTF3 BTN3A1 BTN3A2 BTN3A3 BTNL9 BUD23 C14orf93 C1D C1QTNF12 C1orf159 C1orf174 C1orf35 C21orf58 C2CD2L C6orf136 C8orf58 C9orf72 CACNB3 CAD CALCOCO1 CALM3 CAMKK1 CANT1 CAPG CAPN1 CAPN10 CAPN2 CAPRIN2 CARD19 CARD8 CARM1 CARS1 CARS2 CASC3 CASKIN2 CASP1 CASP2 CASP4 CATSPER2 CBS CC2D1B CCDC125 CCDC14 CCDC150 CCDC157 CCDC159 CCDC180 CCDC24 CCDC28B CCDC57 CCDC78 CCDC82 CCDC88A CCDC90B CCDC9B CCHCR1 CCNB2 CCNDBP1 CCNK CCNL2 CCS CCT8 CD151 CD274 CD276 CD46 CD55 CD82 CD9 CDC23 CDC37 CDC40 CDC42SE1 CDC45 CDCA2 CDCA3 CDCA5 CDCA7 CDIPT CDK10 CDK11A CDK16 CDK2 CDK20 CDK4 CDK5RAP3 CELSR2 CELSR3 CENATAC CENPT CENPV CENPX CEP131 CEP164 CEP170 CEP192 CEP95 CERS2 CERS4 CERT1 CETN2 CFAP119 CFAP20 CFAP298 CFAP410 CHCHD5 CHCHD7 CHD2 CHD4 CHD6 CHD8 CHID1 CHKB CHMP2A CHRNB1 CHTF18 CHTOP CIAO1 CIAO3 CIRBP CIZ1 CLCN2 CLCN3 CLCN7 CLEC16A CLK1 CLK3 CLK4 CLMN CLN3 CLPP CLPTM1L CLTCL1 CLU CLUH CNBP CNOT3 CNPPD1 CNST CNTROB COASY COCH COG2 COG4 COL7A1 COL9A2 COL9A3 COMMD3 COMMD4 COMMD7 COMTD1 COP1 COPG1 COPS3 COPS5 COPS6 COQ10A COQ6 COQ7 COQ8A COQ8B CORO1A CORO6 COX4I1 COX7C CPLANE1 CPNE1 CPNE3 CPSF1 CPSF7 CPT1B CPT1C CRACR2B CRBN CREB3 CREB3L4 CREBZF CRELD1 CRIP2 CSF1 CSF3 CSK CSNK1D CSNK1G2 CSNK2A1 CSRP1 CSTPP1 CTC1 CTDNEP1 CTNNB1 CTPS1 CTSA CTSF CTU2 CUEDC1 CUL9 CUTA CWC15 CWC25 CXCL3 CYB5A CYB5D1 CYB5R1 CYB5R5 CYBA CYP4V2 CYP51A1 CYTH2 DALRD3 DAP3 DAXX DBN1 DBNL DCAF11 DCAF13 DCAF15 DCTN1 DCTN2 DCUN1D4 DCXR DDB2 DDIT3 DDR1 DDX11 DDX17 DDX18 DDX23 DDX24 DDX27 DDX39A DDX39B DDX3X DDX41 DDX46 DDX47 DDX5 DDX51 DDX52 DDX55 DECR2 DEDD DEF8 DENND2B DENND4B DENND5A DENND6B DERL2 DERL3 DET1 DGAT1 DGCR2 DGCR8 DGKA DGKZ DHPS DHRS1 DHRS13 DHRS2 DHRS4L2 DHX37 DHX38 DHX57 DHX8 DHX9 DIABLO DKC1 DLG1 DMAC2 DMKN DMPK DMTN DNAJA3 DNAJB12 DNAJB2 DNAJC11 DNAJC2 DNAJC4 DNASE1 DNHD1 DNMT1 DOCK6 DOCK9 DPAGT1 DPF1 DPH1 DPH7 DPM2 DPP3 DPP7 DPP9 DPY19L3 DRAP1 DRC4 DRG2 DSN1 DUS1L DUS3L DUT DVL1 DVL2 DVL3 DXO DYNC1H1 DYNC1I2 DYNC1LI1 DYNLL1 DZIP3 E2F4 E4F1 ECH1 ECHDC2 ECI2 ECM1 ECSIT EDC4 EEF1A1 EEF1D EEF2KMT EEIG1 EFCAB7 EFEMP1 EFEMP2 EFNA1 EFTUD2 EGFL8 EGLN2 EHMT1 EHMT2 EIF1 EIF2A EIF2B4 EIF2B5 EIF3B EIF3C EIF3D EIF3G EIF3M EIF4A1 EIF4A2 EIF4G1 EIF4G2 EIF5 EIF5A EIF6 ELAC2 ELMO2 ELMOD3 ELOB ELOVL1 ELP5 EMD EME1 EME2 EMG1 EML2 EML3 EML6 ENDOV ENO2 ENOSF1 EOGT EPB41L2 EPN2 EPS8L2 EPSTI1 ERBB2 ERBB3 ERCC2 ERCC3 ESPL1 ESRP2 ESYT1 ETHE1 ETV4 EWSR1 EXOC3 EXOC7 EXOSC10 EXOSC2 EXOSC8 EXOSC9 EZH2 F12 FAAH FADS3 FAH FAHD2A FAHD2B FAM133B FAM219B FAM241B FAM3A FAM50A FANCI FANK1 FARSA FASTK FBF1 FBL FBRSL1 FBXL6 FBXO27 FBXO9 FBXW5 FBXW7 FCGRT FCHSD1 FCSK FDX2 FDXR FGFR1 FHIP2B FIBP FKBP2 FKRP FKTN FLAD1 FLII FLNA FLNB FLOT1 FMNL1 FN1 FRMD5 FSAF1 FTH1 FTSJ1 FTSJ3 FUS FXR1 FXYD5 FZD6 FZR1 G6PC3 GABARAPL1 GADD45B GAK GALE GALK1 GALT GAPDH GAS2L1 GATD1 GBA1 GBA2 GBGT1 GBP1 GCA GCDH GCH1 GDI1 GDI2 GDPD3 GET4 GFUS GGA2 GGA3 GGH GIGYF1 GIT1 GLG1 GLS2 GLYCTK GLYR1 GMFG GMIP GMPPA GMPPB GMPR2 GNAS GNB2 GNB3 GNL3 GNPTG GOLGA2 GOLGA8B GON4L GORASP1 GPAA1 GPAT4 GPATCH2L GPATCH4 GPC1 GPD2 GPS1 GPS2 GRHL1 GRINA GRK2 GRN GRSF1 GSAP GSDMD GSS GSTK1 GSTP1 GSTZ1 GTF2F1 GTF2H2 GTF2H2C GTF2H4 GTF3C1 GTF3C2 GTPBP2 GTPBP3 GTPBP4 GUK1 H2AZ1 H3-3B HACL2 HADH HADHA HAGHL HARS1 HARS2 HAUS5 HAUS7 HAX1 HCFC1R1 HDAC1 HDAC10 HDAC3 HDAC6 HDAC7 HDGF HDLBP HECTD3 HELLS HEMK1 HERC5 HERPUD1 HEXA HEXD HGS HID1 HIP1R HIRIP3 HK1 HLA-A HLA-C HLA-DOB HLA-F HMBS HMG20B HMGA1 HMGN1 HMGN2 HMGXB3 HNRNPA1 HNRNPC HNRNPH1 HNRNPH3 HNRNPLL HNRNPM HNRNPU HOOK2 HPS4 HRAS HSD11B1L HSD17B4 HSDL1 HSF1 HSF4 HSP90B1 HSPA9 HSPE1 HSPG2 HSPH1 HTRA2 HTT HYOU1 IBTK IDH3A IDH3B IDH3G IDI1 IFFO1 IFRD2 IFT122 IFT140 IFT172 IFT22 IFT27 IFT43 IFT80 IFT88 IKBKB IL11RA IL12A IL17RC IL1B IL32 ILF2 ILF3 ILK ILKAP IMP4 IMPDH2 ING4 INO80E INPP5J INPPL1 INTS11 INTS3 INTS6 INTS8 INVS IPO4 IQCK IQGAP3 IRAK1 IRF3 IRF5 IRF7 IRF9 ISCU ITFG2 ITGA10 ITGA3 ITGA5 ITGB1BP1 ITPRID2 ITSN1 ITSN2 IZUMO4 JAG1 JMJD7-PLA2G4B JMJD8 JTB KANK1 KANSL2 KATNB1 KAZN KCNAB3 KDM2B KDM3A KDM5C KIF22 KIZ KLC2 KLHDC2 KLHDC4 KLHL21 KLHL35 KMT2D KRI1 KRIT1 KRT15 KRT18 KRT8 KRT80 KRTCAP2 KTN1 L3MBTL2 LAMA1 LAMB2 LAMP1 LARP1B LARP4B LAT LDAF1 LDAH LDLRAP1 LEMD2 LEMD3 LFNG LGALS1 LIG3 LIMD2 LIME1 LIMS2 LIN37 LLGL1 LLGL2 LMF2 LMLN LMNA LOC102724594 LONP1 LPCAT3 LPCAT4 LRCH4 LRP1 LRRC41 LRRC57 LSS LTA4H LTBR LTK LUC7L LYPLA2 LZTR1 MACF1 MAD2L2 MAEA MAF1 MAGED1 MAGOHB MAMDC4 MAN2A2 MAN2B1 MAN2C1 MANSC1 MAP2K2 MAP2K7 MAP3K1 MAP3K12 MAP3K6 MAP3K7 MAP4K2 MAP7D1 MAPK12 MAPK8IP3 MAPKBP1 MARF1 MAT2A MAT2B MATR3 MAU2 MBD1 MBD6 MCAM MCM10 MCM3AP MCM7 MCM9 MCOLN1 MCRIP2 MCRS1 MDGA1 MDK MDP1 MECR MED12 MED13L MED15 MED17 MED23 MED25 MED8 MEGF6 MEN1 METTL17 METTL22 METTL23 METTL25B METTL2B METTL3 METTL4 MFF MFN1 MFSD2A MFSD8 MGAT4B MIB2 MICAL1 MICAL2 MICALL2 MICU2 MIF4GD MIIP MINK1 MITD1 MKNK2 MKRN1 MLF2 MLKL MLST8 MLX MLXIP MMAB MMS19 MMS22L MNMIP1 MOB2 MOCS2 MOGS MOK MORF4L1 MOSPD3 MOV10 MPDU1 MPDZ MPHOSPH8 MPP2 MPPE1 MPV17 MRNIP MROH1 MROH6 MRPL2 MRPL20 MRPL28 MRPL4 MRPL52 MRPL55 MRPS18A MRPS22 MRRF MSL1 MST1 MSTO1 MT1E MTA1 MTA2 MTCH1 MTF2 MTG1 MTMR11 MTX1 MUS81 MUTYH MVD MX1 MXD3 MYBBP1A MYD88 MYL6 MYL6B MYO18A MYO1F MYO9B MYRF NAA10 NAA25 NAA40 NABP2 NACA NADSYN1 NAGA NAGK NAGPA NAPA NAPEPLD NAPRT NARF NARS1 NAT9 NBEAL2 NBPF14 NBPF26 NBPF9 NCAPD2 NCAPG2 NCK1 NCKAP5L NCKIPSD NCLN NCOR2 NDEL1 NDUFA10 NDUFAF7 NDUFB10 NDUFS2 NDUFS3 NDUFS7 NDUFV1 NECAB3 NECAP1 NECAP2 NEDD1 NEIL1 NEK8 NEK9 NELFCD NELFE NEMF NEURL4 NF1 NF2 NFE2L1 NFKBIA NFKBID NGDN NGLY1 NICN1 NIP7 NISCH NIT1 NIT2 NKAPD1 NKIRAS2 NKTR NLK NLRC5 NME3 NME4 NMRAL1 NMRK1 NOC3L NOL11 NOL3 NOL8 NOMO2 NONO NOP16 NOP2 NOP53 NOP56 NOSIP NPAS2 NPC1 NPEPL1 NPEPPS NPHP1 NPHP3 NPHP4 NPIPA1 NPR2 NPRL2 NR1H2 NR1H3 NR2C1 NR2C2 NR2C2AP NR3C1 NRBP2 NSD1 NSMAF NSMCE1 NSMF NSUN5 NT5C NT5C3B NT5DC2 NUBP2 NUCB1 NUCLEOLIN NUDT17 NUDT5 NUDT8 NUMA1 NUP160 NUP54 NUP62 NUP85 NUP88 NXF1 OAZ1 OCEL1 OCIAD2 OGFOD2 OGG1 OGT OPLAH ORC2 ORMDL1 OS9 OSBPL2 OSBPL7 OSGEPL1 OST4 OTUB1 OTUD5 OXA1L P2RX4 P3H1 P3H3 P4HA2 P4HTM PA2G4 PABIR3 PABPC1 PABPC4 PACS2 PAF1 PAN2 PARP1 PARP9 PAX6 PAXX PBXIP1 PCBP2 PCBP4 PCCB PCK2 PCNX2 PCSK7 PCYT1A PCYT2 PDCD2L PDCD6 PDE4DIP PDGFC PDHB PDLIM4 PDPR PDXDC1 PDZD11 PEAR1 PELP1 PER1 PEX1 PFAS PFDN5 PFKL PFKM PGAP1 PGAP2 PGAP3 PGGHG PHAF1 PHB2 PHC1 PHF1 PHF12 PHF19 PHF20L1 PHF7 PHGDH PHIP PHKG2 PHLDB1 PHPT1 PI4KA PIAS3 PICK1 PIDD1 PIEZO1 PIGA PIGH PIGO PIGQ PIGS PIGT PIGV PIH1D1 PIK3C2B PILRB PIN1 PINK1 PIP4P1 PIP5KL1 PISD PITPNM1 PITRM1 PKD1 PKD2 PKN1 PLA2G4B PLA2R1 PLCB2 PLCD1 PLD2 PLD3 PLEKHA1 PLEKHG3 PLEKHG5 PLEKHH2 PLEKHJ1 PLEKHM2 PLEKHN1 PLK2 PLK3 PLOD3 PLPBP PLPP5 PLSCR1 PLSCR3 PLXNB1 PLXNB2 PLXNB3 PMFBP1 PML PMM1 PMPCA PNISR PNKP PNP PNPLA2 PNPLA6 PNPLA7 PNPO PNPT1 PODXL POFUT2 POGZ POLD1 POLE3 POLG POLK POLL POLM POLR1C POLR2G POLR2I POLR2J3 POLR3C POLR3GL POMGNT1 POMT1 POMT2 POMZP3 POP5 POR PORCN POT1 PPFIA3 PPIA PPIE PPIL2 PPM1F PPM1M PPME1 PPOX PPP1CA PPP1R12C PPP1R16A PPP1R35 PPP2CB PPP2R1B PPP2R3B PPP4C PPP5C PPT1 PQBP1 PREB PREX1 PRICKLE3 PRIM1 PRKAG1 PRKCSH PRMT2 PRMT5 PROSER3 PRP4K PRPF31 PRPF38B PRPF39 PRPF40B PRR11 PRR14 PRRC2A PSMA1 PSMA4 PSMB10 PSMB4 PSMB8 PSMB9 PSMC3IP PSMC4 PSMC5 PSMD11 PSMD12 PSMD13 PSMD2 PSMD4 PSMD8 PSME1 PSME2 PSRC1 PTBP1 PTCD3 PTCH1 PTGES2 PTGR2 PTK7 PTMA PTPN18 PTPN21 PTPRF PTPRM PTPRS PTTG1 PXDN PXN PYCR1 QKI QRICH1 QTRT1 RAB11FIP1 RAB15 RAB24 RAB26 RAB34 RAB3IP RAB4B RABGGTA RABGGTB RABL6 RACK1 RAD17 RAD23A RAD51D RAD52 RAD54L2 RAD9A RALGAPA1 RALGDS RAN RANBP1 RANBP3 RANGRF RAPGEF3 RASGRP2 RASSF4 RASSF7 RAVER1 RBBP7 RBCK1 RBM25 RBM3 RBM33 RBM39 RBM41 RBM45 RBM5 RBM6 RBM8A RBMX RC3H2 RCCD1 RCHY1 REC8 RECQL RELA RELB RELL2 RELT REPS1 RETREG2 REV1 REX1BD REXO2 RFNG RGL2 RGL3 RGP1 RGS4 RHBDF1 RHBDF2 RHOC RHOT2 RHPN1 RIN1 RIOK1 RIOK3 RIPOR1 RLIG1 RMC1 RMND5B RMP64 RNASEH2A RNASEH2B RNASEH2C RNASEK RNF123 RNF126 RNF167 RNF181 RNF207 RNF213 RNF214 RNF215 RNF220 RNF40 RNF44 RNH1 RNPEPL1 ROBO3 RPAIN RPAP1 RPGR RPL10 RPL10A RPL11 RPL12 RPL13 RPL13A RPL14 RPL17 RPL18 RPL19 RPL23 RPL28 RPL3 RPL30 RPL31 RPL37A RPL38 RPL4 RPL6 RPL7A RPL8 RPL9 RPLP0 RPLP1 RPP21 RPP30 RPRD1A RPS10 RPS11 RPS15 RPS15A RPS16 RPS17 RPS18 RPS2 RPS20 RPS21 RPS26 RPS27 RPS27A RPS27L RPS28 RPS3 RPS4X RPS6KB1 RPS6KB2 RPS6KL1 RPS7 RPS9 RPSA RRAS RREB1 RRM2 RRP12 RRP8 RSKR RSRC2 RSRP1 RTF2 RTTN RUFY1 RUSC1 RUVBL2 RWDD2B S100A13 SAFB SAMD4A SAMD9L SAMHD1 SAP30BP SARM1 SART1 SASS6 SAT2 SBF1 SBNO2 SCAMP2 SCARB1 SCARB2 SCARF1 SCHIP1 SCLY SCNN1D SCRIB SCYL1 SDC3 SEC13 SEC14L1 SEC14L2 SEC24C SEC31B SELENOM SELENOS SEMA3B SEMA4B SEPTIN3 SEPTIN5 SEPTIN7 SERAC1 SETD4 SETD5 SETD6 SETMAR SF1 SF3A2 SF3B1 SFI1 SFT2D1 SGCE SGK1 SGSM2 SGSM3 SH3BP2 SH3TC2 SHFL SHISA5 SHKBP1 SHMT2 SIGMAR1 SIPA1 SIPA1L1 SIRT2 SIRT6 SIRT7 SKIC2 SKIC3 SLAIN2 SLC10A3 SLC12A4 SLC17A9 SLC20A1 SLC22A5 SLC25A1 SLC25A11 SLC25A3 SLC25A30 SLC25A37 SLC25A39 SLC26A6 SLC27A1 SLC29A1 SLC2A11 SLC2A4RG SLC2A6 SLC33A1 SLC33A2 SLC35A5 SLC35B1 SLC35H1 SLC38A7 SLC39A9 SLC3A2 SLC41A3 SLC44A2 SLC4A11 SLC52A2 SLC5A6 SLC6A9 SLC75A1 SLC9A5 SLU7 SMARCA1 SMARCB1 SMARCC2 SMARCD3 SMARCE1 SMC4 SMOX SMPD4 SMTN SMUG1 SMYD2 SNAP23 SNRNP25 SNRNP48 SNRPA1 SNRPE SNX16 SNX17 SNX21 SNX27 SORBS3 SPAG4 SPAG5 SPAG8 SPATA20 SPATA7 SPEF2 SPG7 SPHK1 SPIN3 SPINT2 SPOCD1 SPRYD3 SPSB3 SPTAN1 SRA1 SREBF1 SREK1 SRP14 SRRM1 SRRM2 SRSF1 SRSF4 SRSF5 SRSF7 SSB SSBP4 SSH3 SSR2 SSR4 SSRP1 SSX2IP ST3GAL1 ST7L STARD3 STARD3NL STARD9 STAT2 STAT5B STAT6 STIL STING1 STK11 STK40 STMN1 STOML2 STRADA STRN4 STUB1 STX10 STX16 STX18 STX4 STXBP2 SUGP2 SULF2 SULT1A3 SUN1 SUN2 SUOX SUPT7L SYMPK SYNE1 SYNE2 SYTL1 SYVN1 SZT2 TAB3 TACO1 TAF15 TAF1C TAF1D TAF6 TAF9B TANC1 TAP1 TAPBPL TARDBP TASOR2 TATDN1 TBC1D10A TBC1D20 TBC1D25 TBCA TBCE TBK1 TBL3 TCEA2 TCEAL4 TCF25 TCF3 TCF4 TCF7 TCIRG1 TCOF1 TDG TECR TEDC2 TEPSIN TFAP2A TFAP4 TFPI TGFB1I1 TGFBI THADA THAP7 THBS1 THOC1 THOC5 THOC6 TIAL1 TIE1 TIMCC TIMELESS TIMM17B TIMM21 TINAGL1 TINF2 TJAP1 TKFC TLCD3A TLE2 TLN2 TM4SF1 TM7SF2 TMC6 TMED9 TMEM106A TMEM107 TMEM116 TMEM120A TMEM138 TMEM141 TMEM147 TMEM150A TMEM161A TMEM168 TMEM175 TMEM191B TMEM191C TMEM208 TMEM218 TMEM222 TMEM234 TMEM25 TMEM259 TMEM33 TMEM52 TMEM59L TMEM79 TMEM80 TMEM94 TMEM98 TMTC4 TMUB2 TMX2 TNFAIP2 TNFRSF10B TNFRSF14 TNFRSF25 TNK1 TNRC6A TNS1 TNS2 TNS3 TONSL TOP3B TOPBP1 TOX4 TP53 TPCN1 TPM1 TPM2 TPM3 TPP1 TPR TPRN TRA2A TRABD TRAF4 TRAF5 TRAPPC2L TRAPPC4 TRAPPC6B TRIM16 TRIM22 TRIM27 TRIM28 TRIM33 TRIM41 TRIM66 TRIP10 TRIP6 TRMT1 TRMT112 TRMT13 TRMT2B TRMT6 TRMU TRNAU1AP TRPM4 TRPM7 TRPT1 TSC1 TSC2 TSEN2 TSEN34 TSEN54 TSLIG2 TSLIG3C TSPAN1 TSPAN17 TSPAN31 TSPAN4 TSPYL2 TSTD1 TTC12 TTC14 TTC19 TTC23 TTC3 TTC31 TTC5 TTC8 TTLL3 TUBA1A TUBB6 TUBGCP4 TUBGCP6 TXNRD2 TYMP U2AF1 U2AF1L4 UAP1L1 UBA5 UBA52 UBE2D3 UBE2Q1 UBE2T UBE2V1 UBE3A UBL5 UBQLN1 UBR1 UBXN1 UBXN11 UBXN4 UBXN6 UCK1 UCKL1 UFD1 UHMK1 ULK3 UNC119 UNC13D UNC45A UNC50 UQCRC1 UQCRQ URM1 UROD USE1 USF2 USP11 USP14 USP15 USP16 USP34 USP39 USP42 USP5 VAMP1 VARS1 VARS2 VCP VDAC2 VILL VIM VMA12 VPS13B VPS16 VPS26C VPS28 VPS33B VPS37A VPS51 VPS52 WAC WBP1 WDR11 WDR12 WDR19 WDR24 WDR45 WDR46 WDR55 WDR6 WDR70 WDR73 WDR74 WDR81 WDR83 WDR90 WDTC1 WHR1 WRAP53 WRAP73 WWP2 XAB2 XBP1 XPNPEP1 XPO1 XPOT XRCC1 YBX3 YDJC YIF1A YIF1B YIPF3 YJU2B YWHAB ZBED11 ZBTB17 ZBTB21 ZC3H11A ZC3H14 ZC3H18 ZCCHC8 ZDHHC13 ZDHHC4 ZDHHC5 ZFAND1 ZFAND2B ZFC3H1 ZFP69B ZFPL1 ZFYVE19 ZFYVE26 ZGPAT ZMIZ2 ZMYM2 ZMYM3 ZMYM5 ZNF12 ZNF160 ZNF181 ZNF226 ZNF232 ZNF248 ZNF264 ZNF266 ZNF276 ZNF3 ZNF311 ZNF317 ZNF333 ZNF34 ZNF383 ZNF419 ZNF438 ZNF446 ZNF593 ZNF598 ZNF649 ZNF653 ZNF655 ZNF692 ZNF7 ZNF76 ZNF789 ZNG1A ZNG1F ZSCAN2 ZSCAN31 ZSWIM7 ZSWIM8 ZWINT ZYX
